Paper: PMC6267237
Source: Rummagene, which extracts columns of genes from supplementary tables. Genes are given as human symbols even where the study used another organism, and not in the table's order.

Column: 428_2018_2450_MOESM4_ESM.xlsx-Suppl_Table_2A-Supplementary_Table_2A_SI-NETs_AmpliSeq_Custom_Panels
Caption: cohort along with the molecular analyses conducted in this study are reported in Table **1**  (XLSX 117 kb)
Genes (7): DAXX, ATRX, H3-3A, MEN1, CDKN1B, CDKN2C, TERT

Column: 428_2018_2450_MOESM4_ESM.xlsx-Suppl_Table_2A-Unnamed_6
Caption: cohort along with the molecular analyses conducted in this study are reported in Table **1**  (XLSX 117 kb)
Genes (40): GNAS, ERBB2, MET, SMAD5, BCL2, CDKN1B, MEN1, MYC, HRAS, SDHA, CDKN2A, AURKA, KDR, PIK3CD, SRC, APC, MYCL, BRAF, RICTOR, PDGFRA, DCC, FGFR3, PTEN, FHIT, SOX12, FBXW7, SDHD, SDHB, BCL2L2, TP53, KIT, MDM2, AKT1, PIK3CA, FOS, EGFR, MAP2K2, CDH1, CDH19, SMAD4

Column: 428_2018_2450_MOESM4_ESM.xlsx-Suppl_Table_4-Unnamed_7
Caption: cohort along with the molecular analyses conducted in this study are reported in Table **1**  (XLSX 117 kb)
Genes (16): FGFR3, KDR, RB1, KRAS, TERT, CTNNB1, CDKN2C, GNAS, PIK3CA, ATRX, TP53, APC, BRAF, SRC, FBXW7, CDKN1B
